Paper: PMC12095398
Source: Rummagene, which extracts columns of genes from supplementary tables. Genes are given as human symbols even where the study used another organism, and not in the table's order.

Column: 11894_2025_Article_978.nxml-Table_1-Gene
Genes (24): ATG16L1 CARD9 CCR7 CYLD DOK2 HGFAC IL10RA IL23R IRGM LRRK2 NOD2 PDLIM5 PTAFR PTGER4 RELA SAG SDF2L1 SEC16A SLC39A8 SNAPC4 SNX20 TAGAP TYK2 USP40
